Paper: PMC8769846
Gene lists read by software from the paper's tables and supplementary files (Rummagene). Names were converted to human gene symbols, whatever the organism studied; row order is not kept.

Column: BMRI2022-5908402.nxml--DEG_symbol
Caption: 10 hub gene name and their rank based on three methods are screened in **Table 6**  Rank of 10 hub genes based on degree, MNC, and bottleneck methodsIL6CDH1NOTCH1ATP5C1BPTFMRPS11MRPS15MRPL1NDUFB7NDUFS5
Genes (17): SEPTIN2, NKD1, USP26, RAB3B, FCAR, MB21D2, OR2L3, AFG3L2, CAMKK2, COPS5, EIF4H, OR56A3, WRAP53, KRT6B, CCDC80, TTLL9, SLC6A19

Column: BMRI2022-5908402.nxml--Gene_name
Genes (10): IL6, NOTCH1, ATP5F1C, CDH1, MRPS15, MRPL1, NDUFS5, MRPS11, NDUFB7, BPTF
